Paper: PMC9585354
Gene lists read by software from the paper's tables and supplementary files (Rummagene). Names were converted to human gene symbols, whatever the organism studied; row order is not kept.

Column: Table_5.docx-0-Gene_markers
Caption: TAM (CD68), dendritic cells (BDCA-1), Th2 (STAT6, GATA3), Tfh (BCL6), Treg (STAT5B, TGFb) ( **Supplementary Table 5**)  Click here for additional data file
Genes (41): IRF5 CD86 FOXP3 STAT5A CD163 HLA-DRA CD19 BCL6 KIR3DL1 IL10 CTLA4 IL13 CCR8 CCL2 STAT5B KIR2DL1 KIR3DL3 CD79A KIR2DL3 LAG3 CD8B MS4A4A CCR7 STAT1 CD8A CD2 CD3D IL21 STAT4 KIR2DS4 VSIG4 STAT6 HLA-DQB1 GZMB GATA3 CD3E HLA-DPB1 STAT3 CD68 KIR2DL4 KIR3DL2

Column: Table_4.docx-0-GENE
Caption: used several sequences: HPRT1, CTNS, SHMT1, and SLC38A7. The primer sequences are shown in **Supplementary Table 4**  Click here for additional data file
Genes (5): SHMT1 CTNS HPRT1 SLC38A7 GAPDH
